Paper: PMC3850988
Gene lists read by software from the paper's tables and supplementary files (Rummagene). Names were converted to human gene symbols, whatever the organism studied; row order is not kept.

Column: 1471-2105-14-S14-S13.nxml--gene
Caption: With the one-sided Wilcoxon signed-rank test [32], 8 alternative splicing markers (Table **4**)  8 cancer-specific peptide markers identified in breast cancerERBB2BRCA2NTRK3BAP1PBRM1EP300
Genes (6): ERBB2, BRCA2, PBRM1, BAP1, NTRK3, EP300
